Paper: PMC10575631 (part 1 of 2)
Source: Rummagene, which extracts columns of genes from supplementary tables. Genes are given as human symbols even where the study used another organism, and not in the table's order.

Column: elife-88459-supp6.docx-0-Supplementary_file_7_32_proteins_functions_and_relation_to_CTD_symptoms; elife-88459-supp5.xlsx-Pathways_Diseases_Frequency-Unnamed_3
Caption: selected proteins to identify those potentially related to the clinical features of CTD patients (**Supplementary file 6**)  Frequency of 32 proteins identified by Enrichr analysis.An ENRICHR analysis was performed on the 32 proteins to identify the proteins in potential relation with the cognitive functions. The pathways with p-value less than 0.05 from the following libraries: (BioCarta, Elsevier_Pathway_Collection, GO_Biological_Process, GO_Molecular_Function, KEGG_Human, MSigDB_Hallmark, WikiPathways_Human). The diseases with p value less than 0.05 from the following libraries: (ClinVar, DisGeNET, Jensen_DISEASES, OMIM_Disease)
Genes (32): GNAQ ANXA2 SFRP1 PTK7 GSK3B L1CAM MYO5A PAK2 SYT1 LMNA ACTN3 GNAI2 SRC HMGB2 MECP2 PAK1 ACTN2 ANK2 DCTN1 CDK5 CALM1 PLCG1 MAP1B ANXA1 TPM1 CASQ2 FYN TNNT2 STMN1 RUFY3 POSTN MYH6

Column: elife-88459-supp2.xlsx-Norm_Filt_Data_-_BJ_vs_CTD1_4-Supplementary_file_2A_Normalized_and_filtered_proteomic_data
Caption: CTD patient organoids 1, 2, and 3, respectively, were selected as the most confident (**Supplementary file 2**)  Normalized and filtered proteomic data.The raw proteomic data consisting of 4219 proteins were normalized using Variance Stabilizing Normalization (VSN) and filtered using an unsupervised variation filter
Genes (1348): GNAZ PARK7 CTCF SRSF5 HMGN1 PRDX4 MYH14 TMX2 CHTOP SRSF9 CKAP4 DDX1 ACSL3 QDPR AP3M2 TNNC1 HMGN2 PAFAH1B1 ARF1 SLC1A4 GSTP1 PPID EDC4 PSMD4 IPO5 TRAP1 ABCE1 EHD2 ANXA6 RDH11 SRPRA WDR47 SEPTIN3 PPM1B STAT3 MT-CO2 RAN MYH3 ABCF1 PDS5B UBA6 SARM1 PTPA CYCS HNRNPR H1-10 RTRAF FAS RRAGC MARK2 SRSF3 RAB2B RAP1B COX5A HPCA KIFBP ALDH5A1 PPP1R12A GALK1 FDPS HM13 RAP2C CLGN EFEMP2 TPPP3 LMNB2 FABP5 RYR1 PPOX TWF1 SLC44A2 FKBP2 MFN2 GFAP PURA SGTA GPX8 MATN2 PPT1 BTAF1 UQCRC1 ALDOA GLYR1 KRT85 LDHA GSTT1 STK25 ADK KHSRP PTBP3 ANXA5 BANF1 OGT DLD GIT1 SLK KCTD8 DHCR7 NSF PRDX6 DDX42 STMN2 PTK7 SCP2 KTN1 ICE1 CISD2 PHPT1 NEK6 PURB EIF3C CNOT1 PTPRD PIR RBM14 PTPRS EEF1G THOP1 TBCD GAMT HMGB3 PCBP1 BAG6 GSTO1 HDHD2 GSTM5 DCN ARPC4 EPN1 TRA2B SRSF7 KLC4 TNPO1 DDX17 FLOT2 PPP6R3 MTCL3 AP1M1 YKT6 MAP6 DDAH1 UXS1 RAC1 TBCB SEC63 SRP54 PLIN1 VSX2 CD59 STRN4 GPHN HGS VCAN ARF6 RHEB CNN3 MYH4 COPG2 NOLC1 UBA1 RCC1 PLEC ADAR ETHE1 TPD52L2 LMNA TYRP1 FGFR3 DIP2B SRRT FLOT1 WASF1 GHITM HACD3 MYOM2 PRPF31 CD9 ERBB2 SRSF4 P3H3 RUFY3 SKIC3 PMVK BRSK1 ACTN3 AP3B2 EIF3L DCXR LAMP2 GGA2 AP1B1 FZD2 EIF3A HIP1R ACTA1 LAMB4 CUTA ACTN4 VAPB HNRNPM EIF3E RAB5C SCRIB GCN1 MYH10 RAB8B CUL1 CNTN1 GSTM1 CBR1 EEA1 PPP1R3A FBN1 CPNE3 DBNL SART3 IPO9 RAB12 CCAR1 CAP2 RRM1 PTGR1 IDH3G PEPD MYO6 DDTL PSIP1 PRKRA NCLN CUL3 TTYH3 PSME1 SNX6 AP3M1 SCRN1 CDK9 RAB3D AHSA1 CSN3 USP9Y ILKAP GMPR2 ABR APOE LMAN2 NME2 HKDC1 ARL8B FOLR1 PSPC1 SNX2 ARPC2 MYL9 BAZ1B GNA12 IGSF3 ERP44 RIC8A NEO1 RBBP7 SRPK2 CDS2 CALU SSRP1 CCDC88A UBR4 YLPM1 VPS4A MYOF MTPN LSM8 PPME1 TSN VPS45 CHD5 GFM1 DIS3 CD81 LETM1 P3H1 USP9X PBX1 ATP4A SNTB1 RBM39 HNRNPK PPIA DOCK7 DHX9 RAB4A FAHD1 CMTR1 G3BP2 MARK3 POSTN SF3A3 FIS1 TWF2 AGPS CAP1 WDR82 MAT2B CALB2 ACOT7 EWSR1 GYS1 PSMD2 DCPS PLOD1 UBQLN2 ELOC EMC1 NAGK SNW1 HINT1 SPTBN1 EXOC4 SAMM50 TPM1 PPM1F RBM4 CD47 PDCD4 P4HA2 ELOB XPO7 XPO4 BPNT1 RALA MAK AIMP2 LARP1 LIN7A VAT1 RELCH OAT IDH3A KIF5A EIF3K DDX18 GFPT1 ACTB ARFGEF1 ACTG1 ACTN2 CSDE1 NUBP2 SF3B3 TFRC DDX5 GSTM3 TLN1 PCBP2 COPS5 IPO4 ELP3 UBE3A PCCB NOP56 NUP93 ALDH2 SNAP91 STMN1 ERO1A HADHA SAR1A NUTF2 SULT1E1 LAMA1 CASQ2 PABPC1 HCFC1 PABPC4 VAPA PPIB MACF1 TRIO P4HA1 CSNK2B PDS5A MYOM3 WDR77 KLC1 SNX27 DUT ABCF3 RCN1 OGDHL LBR SPON1 FMR1 ACTC1 EEF2 CRKL B3GALT4 RBP2 NCAN CLCN4 CPT2 PIGU HMGA2 CHMP6 VAT1L MT-CYB SP100 PGM2 KRT8 TRA2A FN1 NEFL ANXA2 KRT84 BASP1 TUFM SUGP2 MATR3 EPHA2 BLK UQCRQ STK26 VTA1 PHB1 DCX PRAF2 NEXN HDAC1 DCTN4 FHL1 RAB34 STX12 SYNJ1 MAPT TOMM40 NQO2 HADHB CRYAB RBBP4 MYH2 PA2G4 RCC2 MORC2 FSCN1 SRSF2 TNPO3 RHOC SNTB2 IMPA1 HMGB1 LRBA NFIB TNIK SNRPD1 COPS4 GMPPB KRT7 RAB3A GNAI1 ITPA DMD UBA3 CLIP2 TOP2B PGK2 ZFYVE19 RAC3 MOV10 ACBD3 DDX3X SNRPD3 RBM12 TMED4 MYBPH OBSL1 ACOT9 MYH13 DVL3 MFGE8 HLA-A NSUN2 TIMM50 EHD3 SYN3 RBMX RRAS2 CCAR2 NUCB1 P3H4 HNRNPU GANAB ACAA1 LDB3 SURF4 APOBEC3H EFL1 PGM1 AAAS NOMO1 SRSF1 HEXA ANXA7 GBF1 RAB7A BCR LRP1 RGPD3 U2AF2 STX7 HARS1 AKT2 AGK EIF3I FUBP3 LDHB STT3A NIT2 ASNS BZW1 RAP1GDS1 GPC1 BZW2 DDB1 RAB2A NUP43 NID1 RTN1 TNNT1 RAB10 H2AX POGZ HYOU1 BLMH PON2 TMX1 AIFM1 PSMD3 OSBP NUDC ABI2 DTD1 EEF1B2 NMT2 ETFB CELF1 SDC2 TCEA1 SMAP1 PDE12 CALR RAB6A PKN1 NAA15 VAC14 PTGIS TPR NQO1 GNAI3 CDK5 TNNC2 FSD1 DDX21 NPLOC4 MANF GNL1 ATP5PD NDRG2 API5 GLIPR2 GSK3A HSPA9 CSE1L AP2A2 ATP5MG MYH6 NCDN NRBP1 OTUB1 SAFB MTA2 SCD5 SBDS RAB35 MIF TMOD1 IPO8 ABCD3 KIFAP3 SORBS3 AGAP1 MTREX ELAVL1 COPZ1 MSH2 G6PD PCLO RAP1A DDOST RAB14 CUL4A ATXN10 IRGQ U2AF1 FARP1 XRCC5 RTCB EXOC8 RAB18 GSTA4 CPSF7 GLRX3 PPIL1 UBE2I SRP14 GIT2 SCYL1 NOVA1 STK39 FKBP4 CTBP1 ZW10 RAB5B ACYP1 SPAG1 DCLK1 CBX1 DNPEP BAX XRCC1 BUB3 ARCN1 GNS MYOZ2 RPAP1 EIF3F SYT1 ASAH1 COTL1 RACK1 PRPS1 OXSR1 PARVA PSMD1 CDK1 RAD21 NAMPT WLS KPNB1 SRC VPS29 PDCD11 TKFC TMED9 TOM1 CLCN5 SMG1 MAP1A RAB1A DHX30 SF3B1 CKAP5 GGA1 ERP29 TMX3 GDPD1 LAMA5 MYL1 PTCD3 MTDH SCYL2 CYRIB TIGAR ACAD9 PCCA HDGF MCM7 ADH5 MCM3 PRR36 GPM6A TMED2 POLR2B GNA11 CLIC4 SMAP2 NUCB2 PABPN1 TBCE ILK PTBP1 SAR1B CMC2 NUDT5 HDAC2 APEH VPS51 STT3B EIF3J CDC42BPB MAP1S CCT6A EFHD2 SET STK24 TBL2 RHOT2 PRPF19 TMED7 LRP1B MEAK7 CDK6 PYGB AGO2 NASP MYLK BCAT1 TPBG MYDGF NAA10 L1CAM ANXA11 KRT81 HMGB2 GYS2 NPTN FYN CPNE4 PGK1 NCAM1 AGO3 SF3A1 NONO MYEF2 HSDL1 EMD CPSF3 HPF1 PTGFRN ANXA4 HK2 DKC1 CDC42BPA SNRPD2 NBAS UQCRC2 PTMS PPP5C AP3D1 NPC2 TMOD2 PLOD2 ECPAS MYL6B VDAC1 FLNB MMS19 FTO PCNA GPM6B H1-0 KLC2 SRP72 PIN1 COPS7A DCLK2 FBLN1 VPS18 LIN7C ACTN1 LSM12 MYH7 MESD COPA STAT1 STRN3 ARFGEF2 MYO5B CAND2 CNTN2 HMGN4 IDE NEFM MBOAT7 ESYT1 RTN3 PEA15 PGAM5 KIF1A PSMD6 U2SURP SFRP1 ISLR NFIA FN3K SUMO2 LASP1 ENAH SRSF6 ETFA LY6H EEF1D MTCH2 AIMP1 ALCAM PLCG1 RBM25 SYK UBE2Z HUWE1 HK1 UPF1 PDCD6 IVD NPM1 PLCL1 PXDN MPI WDR1 SRP68 FLNC HLA-B HNRNPC KIF2A PPIC CALD1 MYADM SYNC LSM4 FSD1L UBE2C GGCT VPS35 FKBP9 PCBP3 HACL2 SERPINF1 HIBCH PAK2 FABP7 GET3 AQR CPSF6 TLN2 RBM8A KIF5C PRKDC UCHL1 TOP2A NAT10 COPG1 RIDA USO1 CMC1 IST1 EIF3D PYGL PIGK SKP1 DHX15 TOP1 PLCD1 MTA3 TNNT3 DCC RAB3B TFAM FNTA CUL5 MCM4 RTN4 PPP1CA FLII CRIP2 GTF2I LMF2 UMPS CSN2 SEC62 CIRBP STX1A GMPR CBX5 BDH2 GPAA1 HIP1 UBXN6 ACSL1 MYH9 CUL2 APEX1 STIP1 SYN1 CDK12 HTRA1 C1QBP SBF1 MAP1B DPM1 HNRNPF PEBP1 PGM3 GSTK1 NSDHL GRHPR MCM2 CDK18 RAB3C C6orf58 COPS6 HNRNPD ALDH18A1 LSAMP AP2M1 AKT3 SFPQ SFXN1 OGFR GRB2 SUPT5H ALDOB PLD3 GNAS UBE2N CENPU NEDD8 GSPT2 SEC13 BRD4 GNA14 RAB1B NUDT16L1 OPCML MCM5 TNNI1 FBN2 ACAT1 RALYL DDAH2 GSK3B FBN3 ANXA3 MOGS SULT1A1 DCTN1 APMAP GOLT1B VCL NUDT21 CHD3 MOB1A REV1 RHOT1 ANK2 RAB8A PRG4 SDHA PAK3 SMYD1 SHPK CROCC XPOT H2AZ2 PTN SFXN3 TRIM28 ARL1 RAB37 RBM26 MYH1 CAND1 PYGM ECH1 SULF1 EEF1A1 MYH8 TPM3 TFG PLOD3 ATP5PO CNBP PRRC1 VDAC3 ADRM1 STRAP PTK2 FKBP3 NEGR1 ANK3 LUC7L AASS ACSS2 MYPN PACS1 AMPD2 ALDOC RAB13 SVIL EPPK1 PRPS2 HSPB8 SNX4 UBE2O KIF1B FZD7 HSDL2 OLA1 DPP7 MCTS1 PHGDH CENPV BRSK2 QKI FUBP1 PAIP1 TAF15 TPM2 ARPC3 HMOX2 TNPO2 ABCD2 ACLY SRPRB NME1 ACADM HNRNPL ASAP1 AHCY MEST SRPX SUN2 RAB5A CBX3 ATP6V0A1 UPF2 RPE DECR1 CD276 H2AC25 CNN2 CLIP1 RAC2 TES FEN1 UBE3C GMFB LAMB1 ARL6IP5 PGAM1 PHB2 SND1 COPE P4HB ELN MON2 CSPG4 POLR2A G3BP1 MFAP2 AKT1 NCBP1 RGS11 DAG1 SNX12 UFD1 RAB6B SMU1 RAP2A DEK HSPB1 GPC2 MYL4 SMC1A GLOD4 TBR1 TBCC ARL3 ARF5 PALLD AMPH PARP1 SSBP1 DNM1L RAB15 UBTF ISYNA1 PAK1 THYN1 PMPCB AGAP3 STX1B PRPS1L1 RALB UGDH PSMD7 BCAP31 PGM5 GNAO1 SAFB2 DDX23 STAU1 TBCA NBEA RRBP1 NEFH MCM6 MYO1B PDIA4 MARK1 ZFR RHOB TIA1 RO60 NXN BIN1 MAGT1 CSK GDAP1 ASPH RTCA CBR3 PSMD5 XIRP1 GAA EHD4 AGRN SRR CDC42 LMNB1 MYO1C ILF2 PPIH COPB2 PPM1E FLNA IGFBP2 KIF1C AP2B1 MYOM1 ECI1 ACACA PALM SPAG9 RPN1 DENR CHID1 RCN2 VPS4B RAB21 GNA13 VBP1 MCCC2 MRC2 CHMP5 CHD4 CD44 MAPK8IP3 POLDIP3 TKT NOVA2 POMC LAMA4 CDK2 SUMO1 TECR PDPR EIF3G CALM1 SPCS2 SNRPA TPP2 VAMP2 TIMM44 PRDX3 DCTN3 GGH FKBP8 PTBP2 KDM1A PSMD8 GNAQ PLIN3 CPNE1 CNTFR PPP1CB PSME2 STAG2 PLCB3 GRIK5 LAMC1 BLVRB NUBP1 MRE11 PPM1G CCN6 PEF1 PANK4 RALY SYN2 CARM1 SARNP MECP2 DPP3 CTBP2 VAMP3 ZYX MYL6 KIF5B UFL1 AP1G1 AGO1 TRIM2 TNNT2 ANXA1 NUCKS1 STRBP GSTM2 HSD17B10 SCFD1 CLIC1 SACM1L TMCO1 DAD1 ARPC5 PGS1 DDX6 IGF2R AP2A1 FEM1C DDX50 AGL PUF60 CNPY2 NUDT3 TIPRL NID2 SF3B2 MYG1 REEP5 CUL4B ILF3 CORO7 CRTAP GMPPA TPM4 EHD1 SF3B4 CNDP2 SV2A PIGS AP3B1 COPB1 ALYREF VDAC2 FUS OBSCN UBFD1 DCTN2 CYRIA PLTP PELP1 CRK ARF4 PFDN2 MTAP PXDNL PDIA3 PYCR2 NIT1 RPL14 GATM NELFB ARL8A DDX3Y PRDX5 ADPRS TPT1 MTA1 HSPB2 ATP9A LMAN1 CDC37 SMC3 CDK3 TXNRD1 XRCC6 FXR1 WDR37 SNX3 RBM15 GABPA FREM2 PDIA6 MLEC MSMO1 FOXK1 RPN2 NOMO2 DHRS7 CLCN3 CSTF3 GPX1 CAPZB PPP2R1A HAGH CDC73 PPM1A ADD2 H2BC12L IPO7 NEDD4 DNM2 PDXK FADS2 SAE1 CELF2 PRDX2 BTF3 GFPT2 EXOC1 NUMA1 UBE2K LCK MSH6 STAU2 RBM4B DDX46 MYH11 FAF2 PRMT1 NOP58 NEMF MYO5A TPP1 ADD1 NCALD EIF3B FBLL1 CALB1 TXNL1 OGA HPRT1 NMT1 CLIC6 PRDX1 XPO1 RHOA PBDC1 GNAI2 LAMB2 MAP4

Column: elife-88459-supp2.xlsx-Norm_Filt_Data_-_BJ_vs_CTD2_3-Supplementary_file_2B_Normalized_and_filtered_proteomic_data
Genes (1365): GNA11 RALY TMED7 MYOZ2 KIF1A PABPC1 SCRIB MLEC PRDX4 BPNT1 VAPB NUP43 SRPRA SRSF3 CUL5 PACS1 DHX9 SF3A1 MFAP2 DNM1L DLD SMG1 PSME2 NMT1 UBE2N RTCB UBR4 SCYL1 PARVA ERP44 GSTM1 PIGK PAK1 FBLL1 NEXN RAB1B ATXN10 MSMO1 EWSR1 CYCS SUN2 PCLO RASA1 TNNT3 NOP58 PRRC1 EXOC8 PAIP1 EHD4 AP3D1 SRSF5 RAB4A PURB RAP1B CHD5 EXOC1 CMBL SGPL1 EIF3D STK25 GSK3B KHSRP NIT1 AIMP2 PYGM MYH11 TIPRL TPP1 NOVA1 RALA TMX3 DCTN4 XPO7 UFD1 MTA2 TRIO XRCC5 LMF2 HMGB3 SNRPD1 PIGU KLC4 EFHD2 GPC4 SRSF4 RRAGC ARL6IP5 LAMP2 APMAP STRBP TRAPPC14 MBOAT7 SRSF9 MAT2B ANXA11 ETFA VAMP2 OGFR TPM4 ARPC4 SRRT DPP7 GMPR2 FMR1 CHTOP GATM RHOB HMGN2 UXS1 SFXN3 CNPY2 SARNP COTL1 PLOD3 NEDD8 TMOD1 FXR2 NBEA CLGN GTF2I OAT PTGR1 SNTB2 NMT2 TPPP3 UBA6 PALLD TSN RPE PDXK PRDX5 DBNL MRC2 CD9 KRT81 CKAP4 GYS2 RIC8A EIF3G HIP1 LUC7L WASF2 KLC1 HSDL2 PRPS1 PRMT1 LSAMP TIMM50 GRHPR TNNI1 PLCB3 ALDH2 PRDX2 IPO9 ANXA2 NUCB1 RALB PRDX3 TNIK HNRNPU HEXA LRBA PPID MTAP COPB2 MAGT1 CDK9 MYH7 ACTC1 SCFD1 AGAP1 YLPM1 RPN1 CELF2 RCN1 FZD7 GNA13 EEF1A1 PDCD4 CSNK2B GSTP1 NUP98 RAB3D MAP1A PPIH MYL6B EIF3J CD44 GNS ANK3 PRPF19 TPM1 MYO5A SP100 SVIL AGO1 KRT8 CSDE1 GMFB GSTO1 HSPB8 C1QBP TNNT2 ERO1A OGT COPS5 SPAG1 TNNC2 PIR HYOU1 STAT3 CYRIA PFDN2 G3BP1 CDC42BPB SORBS3 ACAA1 COPG1 SNAP91 CDC5L GPSM1 MYLK ABI2 PRDX1 CKAP5 AGAP3 HLA-A ABCE1 CPNE1 NUDT21 UBE3A KTN1 FLNB ACTN3 MTDH ELOC ALYREF GMPR CSN3 SART3 MATN2 UBA3 GABPA REEP5 MOV10 PIN1 ATP6V1D CD47 XPO1 WLS COPS7B TPM2 SLIRP CDK12 NUBP1 TBCB BLMH RAP2A TNNT1 DRG1 ACADM STX1B MTPN CIRBP DDX46 ACSL3 FDPS HNRNPD SYNM HDGF CRYAB DDX6 PGS1 RBM4 NFASC UBE2I GNAS MFGE8 ARL8A SERPINF1 TMX1 TECR DPM1 FN1 FIS1 PRDX6 RAB14 AKT3 EPN1 POLR2A CMC2 ANXA6 MAK HARS1 BDH2 PAK3 TPP2 DDX3X CHD3 RHOT1 NOC2L ABCD3 ADPRS MARK3 MTCL3 VTA1 PRPS1L1 STRAP ARPC2 FSD1L MCTS1 NTPCR SF3B1 CDC37 AP3B2 OTUB1 WDR82 PGAM1 COX6C GGH LMNA DCLK1 CISD2 MECP2 ANXA1 ILF2 ESYT1 RAB3C IDH3A ALDOC BRD4 CAMKV SNX4 MT-CO2 PRKRA ATP5PD LIN7C NCDN STAU2 TPD52L2 HK1 ABCF3 EEA1 NME1 CTBP2 SF3B3 PGK2 SNX12 COPZ1 QKI UBE3C NQO1 BRSK1 ARPC3 ATP4A PRAF2 ACSL1 SRSF6 RCN2 NEFH FLNC ADRM1 CALM1 ANXA7 TAF15 RAB5C RAB3B DDX3Y PTBP3 DCTN2 CLIP1 GIT1 FABP7 VPS4B QDPR UFL1 SRP54 FAF2 OLA1 MOGS TMED9 UPF2 DAG1 PSMD2 SCP2 GSTT1 FLOT2 GLIPR2 EXOC7 RAP1A AHSA1 GOLT1B DDX50 PDIA3 UBFD1 LSM8 COPE NSUN2 NCBP1 MYL4 AP2A1 GRIK5 NCAM1 TBCE HNRNPK RO60 EIF3E BANF1 ANXA3 CHMP6 GPM6B SEC13 MEAK7 NUP93 SNX27 SYN3 FSD1 VBP1 CPSF6 CCN6 VDAC3 RHEB DDAH2 CRK KLC2 RBP2 RBM39 NEFL PABPC4 SF3A3 GYS1 FAS AKT1 DBR1 CTCF PSMD5 PTCD3 SPON1 SEC63 SAR1B PMPCB RAD50 CAP1 MTA3 CLIC4 RBM15 MAP1S ACAD8 ACOT9 CBX1 HUWE1 PLEC API5 ACBD3 PTMS NOMO2 EIF3H TFRC H1-10 ACAT1 GPC2 TRAP1 ACYP1 HK2 GSTM5 ZYX FKBP8 TPBG SAFB MYG1 TRIM28 SDHA MCM4 IVD TBCD SDHB BLK ELOB HPF1 AGO3 PGM2 KIF5B ADD2 ACTA1 H2AZ2 GCN1 STK26 AP2M1 CARM1 SYNJ1 STX1A RAB2B DDB1 CBR3 XPOT SRSF2 TBR1 MTCH2 VAT1 PLOD2 MTA1 HMGB2 IRGQ GPC1 PTK7 FKBP3 FXR1 ADK CELF1 ABR CAP2 CNTN1 LBR GLYR1 PBX1 EIF3L OBSCN EIF3F SMC1A NAA10 DHX30 IST1 PLIN3 LAMB1 EEF1G PCNA SRPRB CUL1 DHRS7 DCC DDX23 DNM2 RALYL PMVK CALB2 AMPD2 VPS29 MAP2 DDAH1 SRP14 CCT6A BCAT1 PSMD1 GPAA1 RAB12 RHOA PXDN MEST MYEF2 CPSF3 IGSF3 SRC FEN1 STRN3 TRA2A CCDC88A ERH ARFGEF2 TOMM40 STX7 CLCN3 EIF3C RGS11 L1CAM HMOX2 MOB1A TBCA CD59 PPIL1 SYK PNKP NME2 NUBP2 BZW1 DIP2B NAMPT CBX5 KIF1C NUTF2 DUS3L LDHA CORO7 SND1 ZFYVE19 SRR NID2 PANK4 SPTBN1 GDPD1 PLD3 SULT1E1 CRKL ASNS CSRP2 RPL14 SHPK HNRNPM GSTA4 NSF RBM12 ASPH CLCN5 SRSF7 CNN3 STK24 PDCD11 TRIM2 MYOM1 VAV2 ARFGEF1 DUT DHCR7 OXSR1 HSPB2 RBBP7 TBL2 FBN1 UBQLN2 RBM14 SAFB2 PCCB WASF1 YKT6 SAE1 DENR NUCKS1 CD81 TYRP1 UQCRC2 GNAI2 NUDC CDK2 PA2G4 MYH2 RAC3 CMC1 NFIB MYO5B GALK1 HPRT1 IPO8 CBX3 PDS5B KRT84 P4HA2 ASAH1 KIF3A SET FOLR1 PUF60 NAT10 EEF1B2 BASP1 UMPS RAB8A NOMO1 PPM1B TOP2B MYDGF CNBP PAK2 GPHN HMGB1 DDX17 ASAP1 EHD3 ATP6V0A1 WDR18 GSK3A MAP1B NAA15 RAB5A HMGA2 PGM5 UBA1 IPO5 PPP4C DPP3 SULT1A1 SCRN1 BCR GMPPB PKN1 ISYNA1 UBE2M CDK1 HDAC1 GNAQ RAP2B RBBP4 PPP5C GNA14 UBE2C FARP1 GAMT SARM1 RTN3 EHD1 DCTN3 ISLR LAMA1 OBSL1 CUL4B MT-CYB NUDT3 RPN2 PYCR2 PSMD8 PTPRD STAT1 BLVRB U2SURP AP2B1 NONO RRM1 ALCAM H2BC12L GPX1 AASS PTGES2 PPP2R1A SYN2 XRCC1 NOP2 IPO7 PPM1E PBDC1 ARL8B RAC2 SYN1 RAP1GDS1 WDR47 SV2A CNPY3 MCM6 FYN NEK6 ATP5MG ALDOB GNAO1 ENAH LAMB2 TOMM22 TOM1 MSH6 ACTN1 EIF3B RAB1A RTCA IDH3G DCXR PPP1R3A FHL1 ELAVL1 CROCC PDPR ARCN1 UQCRQ SNX1 PHPT1 ACOT7 EEF1D HKDC1 GNAZ PTGIS DDX18 DHX15 OGA GDAP1 SSRP1 DCN SNTB1 MESD ACTB UBE2Z RHOC H2AC25 SYNE1 GFPT1 LCMT1 USO1 CPNE3 LDB3 KDM1A RDH11 NCLN PPT1 AP3M1 BZW2 PTGFRN AP1M1 ETFB NEO1 HACD3 TNPO1 CLCN4 ERP29 PPME1 STMN2 SRP72 SACM1L PRPF31 RAB35 P3H4 TLN2 AP3B1 ARL3 VDAC1 CSTF3 PELP1 GSTM2 CNN2 FLNA NASP MSH2 SYNE2 PTPRS ECPAS TWF1 IMPA1 GNAI3 TXNRD1 USP9X NRCAM BTAF1 SUMO2 HDHD2 HLA-B PHGDH OGDHL POLR2B RAB15 RAB6B HSPA9 VDAC2 RBMX LASP1 UGDH SFRP1 DECR1 UBTF PDIA6 STT3B VSX2 PARP1 LSM3 CCAR1 PIGS HSD17B10 SNRPD2 FKBP9 KCTD8 ACSS2 GRIK4 FGFR3 HGS PDS5A PTBP1 LRP1 POMC ZW10 HNRNPR DCPS ABCD2 MACF1 ARF5 ALDOA MCM3 RAB6A AGK CDK6 COPG2 PPM1F PDE12 DKC1 CENPV STMN1 GANAB POGZ SLC44A2 FTO ABCF1 LMAN2 FLOT1 CASQ2 RAB37 MYADM NPLOC4 NOLC1 TOP2A DDX21 RBM8A ADH5 AGO2 MCM2 HDAC2 ALDH18A1 PTPA ACTN2 TCEA1 LDHB MARK1 APEX1 NDRG2 RAC1 AIFM1 PRG4 ARL1 RAB10 GPD1L EDC4 PRPS2 NUMA1 PSPC1 VCL UBE2K P3H3 RELCH LAMA4 APOE NUDT16L1 TRA2B EFEMP2 SMAP2 TNNC1 MYBPH PCBP1 STAG2 DCTN1 SFXN1 GGCT IDE PTPRF PLIN1 VPS45 PDIA4 GSTM3 RACK1 PPIC PYGL SKIC3 CPSF7 RFC4 PPM1A LCK GLRX3 CRTAP MORC2 CMTR1 PEPD FAHD1 AP3M2 PEF1 COPS4 MYL6 VAT1L SEC62 SKP1 DMD MYH14 ALDH5A1 PCBP3 CHID1 HIBCH PEA15 HNRNPL PEBP1 BTF3 P4HB CLIC6 SNX3 EIF3K MYH6 PPM1G VAC14 SRP68 DEK SFPQ RCC1 P3H1 RGPD3 HSPB1 C6orf58 NID1 NCALD PSMD4 HSDL1 TXNL1 PTN FN3K FEM1C KIF5A NPC2 MYPN HADHA TOP1 GAA CTBP1 FKBP2 SGTA CPT2 CADM3 STT3A FKBP4 CDK5 XPO4 AGRN FSCN1 KIF1B PXDNL TLN1 TPR CUTA ITPA FUBP1 COPS6 CLIP2 NPM1 PSMD7 CDK3 VAPA DTD1 FUS SYT1 HTRA1 GNL1 BIN1 SUPT5H CCAR2 PLCL1 ACTG1 RTL8C PHB2 PLOD1 CUL4A BAG6 DDX42 H1-0 XIRP1 KIF5C NCAN CALD1 TMOD2 SRSF1 SMU1 POSTN LMNB1 EEF2 RUFY3 TKT ARF6 UCHL1 HINT1 PSMD3 THOP1 IPO4 STK39 RTN1 MIF MCCC2 PGM3 KYAT3 PSMD6 AP2A2 CSN2 EIF3I PRR36 BCAP31 CHMP5 FABP5 MAPT OSBP LAMA5 SBDS GSPT2 MYH8 IGF2R NBAS AIMP1 CSK SULF1 MYH9 RAB18 CSE1L MYOF AP1G1 RAB8B RRBP1 SRPX COG6 RAB13 THYN1 ILF3 ADAR RAB3A ANK2 AGL HAGH GPX8 NELFB DDX5 DDX1 ILK GNL3 AGPS TMCO1 TFG PGK1 GFPT2 ACAD9 MANF ADD1 LIN7A EPPK1 CUL2 KIFAP3 TFAM SPCS2 HNRNPF SF3B2 PAFAH1B1 ETHE1 RIDA RAB2A PGAM5 CUL3 U2AF1 LY6H CALU SNRPA PLTP RAB34 DCX COASY TKFC FBN2 CENPU LMAN1 DOCK7 GPM6A THY1 U2AF2 MTREX BAX FBLN1 XRN2 CBR1 SAR1A PGM1 WDR77 COPB1 VAMP3 RYR1 AHCY SURF4 NOVA2 P4HA1 CPNE4 FREM2 CAND1 BSCL2 FLII GNA12 MPI ARF1 MAP4 SMYD1 TNPO3 LRP1B RAB7A LETM1 WDR37 SBF1 SNX2 LSM12 NAGK PARK7 CNDP2 GET3 GGA1 PPIB NUDT5 VPS18 LAMC1 TUFM NEFM AKT2 HIP1R MYL9 NEDD4 MYH3 TMED4 STIP1 PPOX LARP1 STRN4 COPA FADS2 SSBP1 TPT1 WDR1 MYH10 EHD2 KIF2A MRE11 ECH1 RBM4B UBXN6 MYOM2 ANXA5 GFM1 GSTK1 KRT85 PABPN1 COPS7A RTRAF SAMM50 PSME1 ACACA ACTN4 MMS19 CRIP2 DCLK2 SNX6 KPNB1 FUBP3 LSM4 UQCRC1 LAMB4 USP9Y DDTL SCYL2 GFAP RAB5B CHD4 RCC2 VPS35 CLIC1 PRKDC CALR DAD1 VPS51 WDR7 MATR3 GLOD4 PON2 CNOT1 NAA16 TPM3 XRCC6 TIMM44 CAPZB EFL1 GBF1 RBM25 VPS4A AMPH COX5A RHOT2 TPPP PLCG1 MYH4 CALB1 PDCD6 SLK PPP1CA UBE2O MYO1C RAI14 BAZ1B ERBB2 HADHB MYO6 RRAS2 CDK18 HACL2 ANXA4 CNTFR GRB2 CDC42 TNPO2 NPTN TEX10 AP1B1 VCAN RTN4 MCM7 PCCA MYOM3 CAPG SLC1A4 SMC3 CSPG4 PPP1CB APLP2 RAB21 PTK2 MYH1 ATP5PO HNRNPC PHB1 GGA2 GMPPA ADPGK BUB3 LMNB2 NIT2 TMED2 PTBP2 UPF1 CYRIB CD276 ICE1 TTYH3 SEPTIN3 PSIP1 ACLY DNPEP GNAI1 ECI1 EIF3A HPCA EMD H2AX IGFBP2 MCM5 SMAP1 NFIA RAN CAND2 HM13 UBA5 MYL1 REV1 PYGB FZD2 RAD21 SNW1 SUGP2 SUMO1 COMT APOBEC3H PCBP2 NSDHL G6PD RPAP1 KRT7 MYO1B MYH13 EXOC4 APEH NOP56 PPIA GIT2 SNRPD3 ARF4 SYNC HCFC1 NUCB2 RAP2C NRBP1 GHITM DDOST CDS2 G3BP2

Column: elife-88459-supp2.xlsx-Norm_Filt_Data_-_BJ_vs_CTD3_7-Supplementary_file_2C_Normalized_and_filtered_proteomic_data
Genes (1341): CDK1 BAG6 KIF1A EEF1G LDHA GNA13 HMGXB3 PPP5C COPS7A TNIK AHCY RAB15 RAB13 DCTN1 HMGB2 NBAS GPX1 ELP3 GCN1 PARVA TOMM40 ACTN4 FLNA PTGIS MFAP2 SNX27 ASNS MGST3 HSDL2 GAA SRPRA FZD2 ACTC1 PPP1CA GATM CALU NEK6 FKBP3 HPF1 KIF5B RAB37 SUMO2 DDX21 EIF3K SCYL2 CDK18 LMAN1 NAA10 MCM5 CALB2 TBCB MOGS G3BP1 MAPK8IP3 STT3A DPP3 TRAP1 EIF3B RHOT1 RPAP1 BTF3 NAGK DDAH1 PABPC1 RPN2 NUDT5 L1CAM TRA2B CAND2 IPO7 PGM5 RPL14 ATXN10 ERO1A RAB21 MFGE8 CKAP5 CSDE1 HSD17B10 KTN1 VTA1 AP1M1 CENPU RAD21 PRPS1 GSTM3 DNPEP RAB34 DCXR CNTFR ECI1 DDX46 DDX6 STMN2 RAP2C VPS29 HKDC1 IDE PRDX3 PYGB TWF1 TIA1 QKI MYH11 PON2 SRSF9 MTA3 PALLD EEF1D CDK6 BCAT1 PSME2 PTMS STK26 APOE CPSF3 CHMP5 IPO9 KIF5C CLIC1 PCBP1 RRAGC SART3 DOCK7 RALA G6PD RBBP4 MT-CO2 PPP2R1A SRPRB RRM1 PRMT1 FLII EHD3 GMPR MEAK7 CSN2 ELOB WDR47 ARPC4 PRPS2 RHOB FBLN1 KIF2A MSI2 SNRPD3 RAB1B AASS GRB2 NEMF NEDD4 EIF3C AP1G1 CHD3 AP3M1 SEC62 SF3B3 GPC4 EEF2 NUDC ACOT9 CALR MYH13 SMU1 IPO5 PLCB3 SYN1 ALDOC CLCN5 GGCT SRSF2 LARP1 NOP2 ATP5MG PURB UBA5 TPM1 AKT1 HARS1 PCBP3 UQCRQ FTO CORO7 NOP56 BDH2 ALDOB PALM FGFR3 PRDX6 LCK TNNT3 DDX1 RELCH H2AC25 GFAP MCM3 UBE2O PRDX4 MYLK PHB2 GMPPA DAG1 GDAP1 BPNT1 ACAT1 PAK3 PPM1G LRBA CISD2 STIP1 FABP7 DDAH2 PKN1 TMED7 GSPT2 ESYT1 NUBP1 RBM4B CUL2 SCP2 RRBP1 IGFBP2 RAP2A COTL1 PDCD4 MYEF2 MTCL3 STK39 DPP7 UBE2N MAK EIF3L NIT2 CSNK2B MYL6 PXDNL TMED9 CUL1 DDX5 DIP2B RBM12 PSPC1 NCALD CDC37 PGM3 DIS3 ZFYVE19 PBX1 DCAF7 MYH2 SYNM PLIN3 FKBP4 TXNL1 TIGAR TPP2 ATP5PD MSH2 MYH10 AP3M2 RCC1 PRG4 RAB4A PLEC SMC1A FIS1 TNNT1 MAPT LAMA4 SNX12 TMX3 TTYH3 RUFY3 MYH7 MTAP XIRP1 HM13 ACADM CHTOP SNRPD2 RAP1A SUGP2 CAP1 FAF2 CRYAB CBR3 AMPD2 LMAN2 WASF2 TUFM SARNP CHID1 UPF2 PLIN1 GNAO1 LSAMP IGSF3 SNRPA NIT1 SF3A1 RAI14 HDHD2 U2SURP BAZ1B RTN3 FBLL1 BIN1 PHB1 GFPT1 GYS2 PSME1 MYO6 ERP29 PPP6R3 HSPB2 PGAM5 HPRT1 SCFD1 RAB8A RAB1A FADS2 U2AF2 SFXN1 MPI LSM3 SKP1 OTUB1 TPM2 MCTS1 CSK API5 UBE3C NSUN2 HK2 MOV10 STAU2 ANXA5 SUPT5H NXN FSCN1 WDR1 ACACA TMOD3 KRT7 SAP18 FUBP3 ERP44 PAIP1 CERS6 FEN1 TYRP1 MTPN ARF4 GSTP1 MATR3 DECR1 EEF1B2 C1QBP LIN7A PRPS1L1 HNRNPM GNS CHMP6 NFIB HNRNPF PSMD5 ASAH1 TRAPPC14 SSRP1 SRP72 KDM1A WDR77 ARL8A KIF1B PCCB DCC VCL LRP1B P4HA2 KNTC1 SRRM2 NMT2 NEFL RAB5B SEC63 UXS1 BZW1 CCAR1 SYNE2 HNRNPL GFM1 ACBD3 NRDC PANK4 TOP2B CDK2 NUMA1 GSTK1 TPPP3 SYNC CELF2 AP2A2 RAC2 EWSR1 P3H4 XPOT DCPS SUMO1 CCN6 PPIL1 CLIP2 EMD EEF1A1 PYCR2 TFAM PMVK AP2B1 HNRNPU OGA REEP5 NUP43 HMGN2 RAP1B GHITM PIN1 PRDX5 ARPC2 RBBP7 ARFGEF1 TOP2A ATP4A DHX30 STRN3 CTBP2 KRT8 HTT MESD MLEC TLN1 TOM1 RBM15 SURF4 FAHD1 YLPM1 NPM1 MT-CYB ANXA1 SNW1 CD47 RAB12 FUBP1 ICE1 ILF3 TNPO2 PRDX2 PPP1R3A ARL2 SERPINF1 CLCN3 ALDOA MON2 PACS1 RDH11 HIBCH CNDP2 COPS5 AGPS COPZ1 PFDN2 RBP2 CROCC ACAD9 SRSF7 KHSRP AIFM1 FSD1 GNAI1 NEDD8 TMCO1 AGO1 DNM2 UFD1 PIGU RTL8C SVIL RAN GNA11 COPB1 SUN2 CBR1 COPS4 TPBG PTGFRN FYN MCM4 ANXA4 XRCC1 CSTF1 EFHD2 TBCE LETM1 PYGM ATP6V0A1 HGS CNBP CRTAP MARK3 VBP1 ACAA1 GNAS MTDH RBM14 KLC1 DDX18 AIMP1 FKBP8 APEH CDC42 DUT SNX6 CNPY2 NCAN PGK2 MYO1C LAMA5 ASAP1 IRGQ RAP1GDS1 GAMT PURA PEA15 TMX2 UBA1 SND1 NFASC AGAP1 H2AZ2 RALY LSM8 PLTP PTBP3 HACL2 LSM4 BTAF1 XPO7 LAMA1 SPON1 TKFC UBFD1 PDS5B DBNL PTK7 DDX23 PGM2 SDHA MCM6 PSIP1 XRN2 NAMPT CNTN1 RAB18 AGK CALD1 FLNC LASP1 RBM8A RAB2A ABI2 THOP1 HSPA9 PPM1F ASPH CSTF3 NISCH RAB6B ARL3 STT3B RTRAF FLNB SRSF6 TRIM28 DDX3Y ADD1 SSBP1 DCLK1 CSRP2 GPC2 GPM6B P3H1 NOMO1 RAB3D BZW2 RTN4 TPM3 SEC13 OSBP AKT2 LAMB2 FARP1 EEA1 RAB6A KPNB1 UMPS USP9Y NPC2 PSMD3 GNAI2 SMG1 RAB5C OGDHL SLC44A2 SFXN3 OLA1 DCLK2 ANXA3 PSMD8 NCDN SRRT TPT1 HYOU1 CBX3 HUWE1 NME1 TNNC2 BASP1 CHD5 ZYX FEM1C OBSCN EFL1 POLR2A PSMD1 SYN3 PAK1 CPNE4 RBM4 CDS2 PRKDC PRPF31 PGM1 ETFA EIF3E SNTB1 SPTBN1 GPC1 STK24 SAFB2 NUP98 PPIC P4HB FUS AP3D1 MYOM3 MACF1 GIT2 SF3B1 HACD3 NUCB1 GFPT2 VAPB ANXA2 CDK5 NCLN CTBP1 TMX1 RGPD3 IGF2R CNOT1 SF3A2 OGT PPM1B TOMM22 PHPT1 PPOX SNX3 MIF MAP2 PAK2 EIF3J GYS1 GNL1 PIGK SAMM50 COPG2 PDCD11 UBA6 ANK3 BRAF PTPRS KLC2 PTPRD PPM1A SNX1 TFRC TPR P4HA1 SAR1B SMYD1 PTGR1 NOLC1 ANXA11 LIN7C MYL9 FBN2 RAB7A CPNE3 DEK COPB2 SULT1A1 FKBP9 NAA16 SF3B2 CPSF6 ALDH2 XPO4 PLD3 UBE2C ISLR RAB35 FLOT2 WDR18 XPO1 SRR EXOC1 FOLR1 BLVRB CNN3 EIF3D XRCC6 TWF2 CD276 TAF15 ACSS2 USP9X MTA1 FN3K TMED2 PUF60 SPAG1 NUDT21 TRA2A GSTM1 VDAC3 GGA1 CDC73 UBE2I GSTM2 CKAP4 EFNB1 NME2 DMD CIRBP RYR1 HSDL1 PABPC4 PLOD3 PYGL GANAB ABR DCX BRD4 PA2G4 GSK3B CMC2 NPLOC4 BANF1 PLCL1 RAC3 TNNT2 RCN1 SLC1A4 SRP68 ALDH5A1 APMAP OBSL1 KRT84 IMPA1 LAMC1 RACK1 PPP1CB SAFB SACM1L ACTN2 MYPN SPCS2 NUBP2 ALCAM HNRNPR NOVA2 HCFC1 TNNI1 ADAR PCNA MYO5A CASQ2 H2BC12L RAB3C AGAP3 SYK RGS11 TBR1 SGTA ACSL3 CBX1 HOOK3 BLK POLR2C TMOD2 MTCH2 RBM39 GRHPR TKT ABCD3 UPF1 DHCR7 ABCF1 CDK3 RBMX ETFB TBCA GTPBP4 CD9 LMNB1 UCHL1 ACTN1 AP2A1 WASF1 KCTD8 SYT1 PPIH IDI1 GPHN BCR PABPN1 PARP1 KIFAP3 LMF2 CYCS MYL1 DKC1 FLOT1 ADPGK WLS KLC4 UFL1 SULT1E1 LMNB2 RHEB LMNA MYBPH ACTB MAT2B ADH5 NUDT3 BUB3 DCTN2 MCM2 PDIA4 APOBEC3H STAT3 UQCRC1 TNNC1 FBN1 PPM1E CDK9 ARL8B STRBP ARF6 VPS18 POLR2B POMC CRKL NELFB GABPA NASP SARM1 TIMM50 MYL4 CMC1 PDXK LBR DNM1L NTMT1 PDPR VPS4A VCAN NPTN PCCA GBF1 U2AF1 AIP GNA14 APLP2 PUM2 RIDA CAP2 CALM1 TXNRD1 SLK AP2M1 HMGB3 PPIB VDAC2 SAR1A GGA2 PAFAH1B1 RAB14 LSM12 MYH4 COPS6 VAC14 CYRIB COPE SMYD3 SRSF5 FZD7 ACTN3 CENPV HMOX2 GET3 STX7 KIF5A AGO2 EIF3M MCCC2 ENAH IPO4 PEBP1 UBTF QDPR APEX1 NBEA AIMP2 CHERP RHOC CUL4A ERBB2 ARL6IP5 TRIO NRBP1 FABP5 MAGT1 PEF1 ECH1 CD81 HAGH COX5A HNRNPK FN1 MYH6 SORBS3 ADD2 GGH RBM25 C6orf58 PELP1 NUCKS1 VAT1L UBE2K GPM6A DDB1 ITPA DCTN4 GRIK4 AGL FKBP2 UGDH AGO3 GMPR2 CELF1 RCC2 MAP1S SRC GNAZ ACYP1 SP100 NID2 ARF5 NEFM AP1B1 EIF3F STX1B ANK2 DENR HTRA1 PSMD6 ABCD2 VPS35 HADHB NMT1 MYOF XRCC5 ALDH18A1 DPM1 CD59 YKT6 GNL3 LY6H CPT2 IPO8 MATN2 PTN PHGDH CSE1L NOVA1 CHD4 MCM7 NSF PRR36 CRK CLIC6 GNA12 SHPK ATP5PO PGS1 AKT3 GSTT1 ARL1 SULF1 MAP1B BCAP31 DCTN3 SET RTCB DLD PEPD CBX5 PRPF19 MYOM2 PPT1 SNX4 PCBP2 PTBP2 HADHA ILK LDB3 CDK12 BLMH REV1 EDC4 NAA15 CRIP2 TCEA1 LUC7L MYO1B TNPO1 MYG1 NOMO2 MYH9 CPNE1 LRP1 RIC8A STRAP TIPRL PTPA DVL3 SRPX AMPH PDIA3 VSX2 UQCRC2 TECR FHL1 RAB2B HSPB1 SRSF4 DTD1 CAPG MYOM1 EXOC4 DDOST STRN4 VAT1 CSN3 GLOD4 IVD CYRIA ARFGEF2 MTREX CCAR2 VAPA CCT6A HPCA PDCD6 SCRIB STAU1 CCDC88A HINT1 PXDN GALK1 MANF GTF2I GIT1 ARF1 VDAC1 PARK7 BAX OXSR1 GSTA4 PPME1 ACTG1 SNAP91 DHX9 NQO1 HDAC2 STAG2 EFEMP2 RPE STAT1 CPSF7 FMR1 CUL5 ACSL1 PLCG1 PRDX1 CADM4 RPN1 HSPB8 STK25 GSK3A RHOA ELP1 G3BP2 NSDHL GLRX3 OAT GLIPR2 UBA3 SFRP1 RAC1 GSTM5 PDIA6 SAE1 H2AX PSMD4 LAMB1 HDAC1 NEXN PDS5A TLN2 AHSA1 NID1 ACTA1 AP3B2 ELOC UBR4 RO60 ACLY FAS VAMP2 MYH1 CUTA PRKRA TFG UBQLN2 DCN GOLT1B ADPRS POSTN ILF2 CUL4B MAP1A IDH3G SFPQ SF3A3 PCLO GPX8 ALYREF GMPPB NONO PSMD2 ELAVL1 IDH3A SRSF1 ISYNA1 VPS4B CAPZB NCBP1 TPP1 RAB3B PTGES2 SCD5 RALB SMC3 HDGF NUTF2 COPA MYL6B NUDT16L1 TNPO3 RALYL NQO2 SDHB HEXA MTA2 HK1 NEFH PTK2 PPIA MAP4 SBDS ANXA6 MSH6 ADK EIF3G NCAM1 PLOD1 EHD2 EPPK1 SNX2 MMS19 SCRN2 PIR PPID GNAI3 ABCE1 ARCN1 MYOZ2 HNRNPD EHD4 FXR2 ANXA7 MYH14 EMC1 PRAF2 ADRM1 SNTB2 SCYL1 RAB3A SGPL1 TIMM44 NAT10 FSD1L FXR1 EIF3I OSBP2 AP3B1 MORC2 DDX3X EIF3A ARPC3 PPP4C CUL3 PPP1R12A USO1 PLOD2 P3H3 SNRPD1 DDX17 NUP93 GSTO1 VAMP3 NFIA LDHB ZW10 TRIM2 RTN1 POGZ DDTL TMOD1 MSMO1 VPS45 DDX42 MEST EPN1 TSN PMPCB TPM4 CYB5B CARM1 DAD1 CMTR1 PIGS RCN2 DHX15 MRC2 HMGB1 LAMP2 CSPG4 LAMB4 MBOAT7 TBCD CLIC4 RAB5A PGK1 GLYR1 SRSF3 EXOC8 RAB10 NDRG2 PGAM1 CNN2 KRT81 NOP58 SEPTIN3 CD44 EIF3H GNAQ WDR82 CLIP1 UBE3A STMN1 H1-10 MYH3 THYN1 EHD1 IST1 NRCAM TEX10 MRE11 RTCA COPG1 PSMD7 ACOT7 TOP1 PBDC1 WDR37 MYDGF FDPS MYADM SRP54 HNRNPC CAND1 SCRN1 RAB8B AGRN UBXN6 KRT85 NEO1 SRP14 CALB1 HIP1R PRRC1 GPAA1 MYH8 ECPAS DDX50 MRI1 H1-0 PTBP1 MOB1A
